Paper: PMC3027004
Gene lists read by software from the paper's tables and supplementary files (Rummagene). Names were converted to human gene symbols, whatever the organism studied; row order is not kept.

Column: v1.xml-Table_I-Symbol
Genes (22): CCL1, IL13, ABCF1, CCL20, IL1RN, BCL6, CXCL3, CXCL2, CXCL1, IL36A, CCL8, IL17C, IL1B, CCR5, IL9, CXCL14, CD40LG, CXCL8, IL5RA, CCL23, IL36G, CCL26
